Paper: PMC2984412
Source: Rummagene, which extracts columns of genes from supplementary tables. Genes are given as human symbols even where the study used another organism, and not in the table's order.

Column: 1479-5876-8-103.nxml--Gene
Caption: The stepwise analysis is shown in Table **4**  Logistic Regression Analysis of Morbidity and Mortality With Stepwise SelectionVWF< 0.0001NAMPTHMGB1MUC1PDGFACRP
Genes (9): MUC1, EGR1, PDGFA, CRP, NAMPT, TGFB1, MMP9, IL6, VWF

Column: 1479-5876-8-103.nxml--gene_2
Caption: The stepwise analysis is shown in Table **4**  Logistic Regression Analysis of Morbidity and Mortality With Stepwise SelectionVWF< 0.0001NAMPTHMGB1MUC1PDGFACRP
Genes (6): CRP, HMGB1, NAMPT, MUC1, VWF, PDGFA
